Gene lists read by software from the paper's tables and supplementary files (Rummagene). Names were converted to human gene symbols, whatever the organism studied; row order is not kept.

Genes (9): ANPEP CD36 CD38 CD7 FCGR1A FUT4 IL3RA NCAM1 TFRC
Column: cancers-14-04010.nxml--Tube

Paper: PMC9406948
